Paper: PMC8714781
Source: Rummagene, which extracts columns of genes from supplementary tables. Genes are given as human symbols even where the study used another organism, and not in the table's order.

Column: DataSheet_1.docx-0-Gene
Caption: organ conservations. The images of all patients before and after CRIT were displayed in **Supplementary Figures 1–5**  Click here for additional data file
Genes (12): PRKDC, ATM, POLE, LIG3, MSH6, ATR, MSH2, MSH3, MLH1, PMS1, BRCA2, MLH3
